Paper: PMC13736642
Source: Rummagene, which extracts columns of genes from supplementary tables. Genes are given as human symbols even where the study used another organism, and not in the table's order.

Column: 41380_2026_3772_MOESM9_ESM.xlsx-Dataset_S7-Unnamed_1; 41380_2026_3772_MOESM9_ESM.xlsx-Dataset_S8-Unnamed_1
Genes (1259): SDF2, STON1, AIP, CIAO1, TPRA1, CAMK2N2, TXNL4A, HIGD2A, GRIA2, SMO, FOXG1, SIRT3, GABRB1, TMEM132B, PLK2, PRKCD, SSU72, C19orf25, SATB2, CHCHD6, RELN, MYO9A, FBXW9, CD63, STRIP2, GPX4, NDUFB7, RASL10B, CALB2, MICAL2, TOMM40L, SUCLG2, VAMP3, DBNDD1, SDC4, WDR26, SRP14, NHP2, PRRC2C, CCDC107, NDUFA11, LSM4, NAA38, AMOTL2, RPL37, EPHA4, QSOX2, RAB3GAP2, NETO1, EIF1B, THRSP, MPV17, CREG1, ATP5IF1, DISP2, CYFIP2, ZNF827, ATP6V0B, SLC39A14, CLDN5, LYZ, WSB1, ETS2, MEA1, RALGAPA2, AQP1, LRRC8B, SLC8A2, MRPL28, BCL10, ARIH1, NDUFA2, GNG5, SLC12A7, HID1, POLR2I, PPP2R2A, POLR2G, GJB6, BRPF1, GRAMD1B, CSNK1G1, N4BP2L2, ECHS1, RPL27A, PCDHGA5, RPS25, FKBP3, RPS12, OGFRL1, SSH3, TPRKB, RPS17, S100A1, RPS19, KCNB2, GPR63, CHPF, CENPB, CDH9, PPP1CA, TBCA, FCGR2A, NUP42, GPR83, SCRG1, RPL13A, PRKRA, NDUFV3, RASGRP1, SEZ6, MCMBP, CETN2, RAB9A, PIGT, NOL4, ATP8A1, BDNF, KCNV1, ADAMTS10, DGCR2, LEMD3, DCLK1, ARHGAP20, RPL3, CSRP1, GSK3B, FAU, POLR3A, CPNE6, LRP12, VMA12, OAF, DNM1L, RTN3, HEATR5B, ETFA, SLIT1, SNRPD1, BRINP1, DENND4A, H1-0, SF3B5, LHFPL2, SLITRK3, GCSH, MYCBP, ROR1, PREPL, FIBCD1, FTL, ATP6V1F, STMN3, LBP, SPRED2, TM4SF1, RPRD2, HDHD2, ZNHIT3, SAT1, IRS1, ZRANB3, KIAA0753, BLOC1S2, CHURC1, RIN2, HOPX, EMC8, STARD9, L3MBTL3, MYADM, SLC25A18, FLRT2, MVB12A, RPS18, SMC2, FYCO1, PPP3CA, RPS14, CLVS1, CNTNAP2, MED13, RAPH1, SF3B1, GABRB3, MAN1A2, SLC2A12, TMX4, ARPC5L, TANC1, RTN4R, FRY, BRK1, SPCS1, ALKBH7, POLR1D, BEND6, ZDHHC23, YWHAQ, ALG10, SRL, WDR70, ALDOC, CCDC90B, BLVRB, MSANTD3, PLXNB2, MAPK10, GHR, NR3C2, PSMA3, COX7B, RPS10, XK, SEC31A, WFS1, CRYZL1, APOE, RPS9, GAA, RPS5, FGF1, SLC4A7, PDCD6IP, NDUFA12, NAA20, ZIC1, NNAT, CACNG3, TPD52L1, ATG9A, DSP, CBR1, ENC1, JAK1, SNX19, ESD, LMO7, DDI2, NRCAM, EDF1, TOMM7, SNED1, MTIF3, IDI1, NEDD4L, PSEN1, PCDHAC1, ASRGL1, COX6A1, RASGRF1, KCNC3, CHST11, NDUFA3, MAPRE3, PPP1R14A, ROBO2, HAPLN4, COMMD3, CAMTA1, GRIN1, ITGA8, NKAIN4, TBC1D9B, E2F3, SEC61B, GSTM5, KDM4B, RPAIN, PIGY, SLC15A2, LINGO3, DUSP26, LONRF2, CSRNP3, TBC1D24, MAP9, TMEM242, PRKCG, DCST1, RPS15, SLC29A4, YTHDF2, MOBP, GCC2, USP7, EDEM3, COA3, RPS26, PPFIA2, SLC7A4, TNFRSF21, PSMB6, LRIF1, CERS6, GBP4, IFT20, MED31, RGS10, HDLBP, CAP2, HR, CCAR1, SLC7A1, RPL22, POLR3G, ATP5MF, SHANK3, RPL15, ACAA1, SPOCK1, CAMK2N1, MPC2, CAMK1G, PDCD5, NDUFS8, RPL17, LRRN1, ST8SIA1, CHCHD7, CX3CL1, SCN8A, NDST4, CAMSAP2, C1orf53, MRPL41, PDE4DIP, ABI2, EPHA3, PSMD8, HINT2, PINK1, PLXNA2, POLD4, COX6B1, PCDHA4, PSAT1, GRM2, CRMP1, RPL30, SND1, NDUFB6, DCTN3, CAMK1D, PCDHAC2, SHC3, TTC14, NDUFAB1, EIF3H, GNS, LY6E, TIMM10, COMMD4, ATP1A1, BLOC1S1, KIT, IPO4, EVC2, OPCML, ATP1A3, TSC22D3, ETFB, RPS8, DOCK3, EEF1B2, CDS1, MFHAS1, PARD6A, TRMU, NDUFA13, CMBL, PDE3B, BNIP3, FABP7, MTDH, DUSP5, CLSTN2, SLC6A13, GABARAPL2, RPS23, INF2, CHRNB2, CHRM1, DVL1, SLC8A1, IDNK, ATP5PO, ATP2B3, PFDN1, SCCPDH, RPL23, NDUFB4, COX16, PCDH1, EIF3I, SRP54, TMEM131, DAG1, RPS6, UBR5, SHISA6, RAPGEF4, RPS2, RPL31, PEX7, ZSWIM8, DMXL2, MGAT3, SEMA5B, PLEKHG1, ATP11C, GEMIN7, FRRS1L, ID3, ARL3, UQCRC2, LAMTOR5, PRODH, CLIP1, MYCL, BANF1, CLSTN3, HACL1, AKR1B1, B4GALT6, DCUN1D4, ZNF443, CCBE1, NDUFB2, NDUFB5, ATP2A2, ORC6, NPY2R, VGF, SAMD8, COQ2, NDUFA1, SSTR4, TSEN15, RNF150, SERP2, CAND1, DNAJC12, DGKH, FABP5, ISCA2, PCSK2, DHX33, DCTPP1, C11orf87, PTK2, MBD5, ACSBG1, PCDHGA4, LAMTOR3, VMP1, ANKRD33B, SIN3A, RPL7A, FZD7, KPNB1, PPP3CB, TSR1, RAB33B, AKAP13, NECAP2, PLXNA4, DNAJB5, RPS21, NEUROD2, STIM2, UQCRHL, ANKRD17, ASAP2, LNPEP, GTF3C4, CHRAC1, ZNF76, SWI5, NME3, EVI2A, AGTPBP1, CMIP, RPL26, CREG2, JADE2, NDUFA8, PHYH, DYNLT1, SLC7A14, RPTOR, ATP13A3, OSBPL7, POLR2F, NPHP4, ZMYM2, SCN2B, PCDHGA3, NR4A3, PRDX2, MMP17, SLC4A8, PHGDH, UNC13C, ATP2B2, COX7A2, PRKCE, ALKBH6, GSTM2, ROMO1, ARSB, PRR18, CNTN1, GRPEL1, GALNT18, EIF3M, KIF5A, NTRK3, EIF2B1, RBM7, DRAP1, DAAM2, PDP1, KRCC1, KLF10, CTTNBP2, TIMM13, CCDC28B, ABHD17A, RAMP1, OSBPL3, AKAP5, HSP90AA1, SDHD, CST3, RAB37, ZMYND8, TMEM130, ISLR2, UST, PFDN5, PAFAH1B1, MED28, SPARC, ATRAID, ADAM23, CSTB, RGS16, ACTN1, KCNQ5, ATP9A, PHYHIP, NCKAP1, TMEM63C, MRPL51, MATN2, TESC, GPC4, SEL1L, ATP5MG, RBFOX1, FAM171A1, PLCB4, SPP1, TCF7L2, CDH8, MBIP, TMEM248, MEF2D, PAM16, COXFA4, BRAF, OTUD4, LTN1, GPR26, SORL1, PRRT2, RREB1, ST6GALNAC5, SYNPO2, USP47, TRHDE, HSCB, RPS4Y1, SPPL3, ANO3, FAM107A, PSMA6, EIF5B, SMC1A, UQCR11, ABI1, EPHA5, ANKRD52, S100A6, SLC6A17, DPP6, PJA2, SLC2A13, NDUFS6, NUP214, INTS1, ALG9, NDUFB11, TSC22D4, KIF1C, MALSU1, ZNF442, HPCA, ADRA1D, SUPT16H, PACSIN3, EIF3K, VCP, RPL35, SCUBE1, SSTR3, RPL13, COX8A, FIS1, CD109, RPL19, RAMP3, LRP11, KALRN, GALNT16, NOP10, LPL, RAB31, RAPGEF5, NDUFB10, WSCD2, S100A10, TXN, NCOA1, PDCD6, SERF2, RASA1, L1CAM, ARHGDIG, GNG13, TPPP3, CSRNP1, NFAT5, CCT3, DYRK2, MTUS1, ERC1, PLEKHB1, NCDN, FSTL5, MRPL53, ANAPC11, CACNA2D1, ERGIC1, PHKG1, DNM1, NR4A1, TPT1, FBXO42, GAL3ST3, RPS3, MRPL13, TNS3, CHCHD2, RAB5C, CROT, NLGN1, TMEM256, HBA2, ZCCHC12, NDUFAF5, PTGS2, FMN1, UBQLN2, GABRG1, CLTA, ALS2, SCN3B, KIF2A, MRPL14, C1orf174, UQCRQ, NEUROD6, NDUFS4, RPP14, NDUFA6, FGFR1, TMEM147, SLK, SERPINB6, MRPL24, SYT1, COX14, NPTX2, NT5DC3, THOC7, PIP4K2C, ENHO, STMN1, ATP6V1G1, RPL6, APLN, IQCB1, MME, MGAT5, AIMP1, SNRPD2, MAP1B, H3-3A, KLHL4, ACADL, RPL5, PPP1R9A, UBR3, COX4I1, DRD5, MAP7D2, LRFN3, IMPA1, PRKCA, TRIM2, TIMP4, RPL37A, NRP1, ALDH9A1, SLC24A3, PRKAR2A, KXD1, DVL3, NEK1, SNRNP25, PHPT1, MEX3B, ARHGEF9, ACVR1B, EIF3C, FGFBP3, KCNH1, LSM12, CCDC6, GPRASP1, DOCK4, TCTA, PSMB5, METRN, PNCK, CINP, CACNA1A, PLA2G7, CHST15, TGFB2, SLC2A3, GLG1, CETN3, CHRM3, ST8SIA3, SLC25A33, GABRB2, SLC16A7, NPTXR, PRDM8, SBDS, GRIA1, NENF, ATF7IP, RPL18A, RPL38, SLC35B4, SYN1, SLC6A7, MID1IP1, ANKRD12, PSMA5, RPS27A, UNC45A, LCT, ROBO1, SVOP, RPL36AL, NEDD8, EIF4G1, HMGCS2, ANXA2, GPR68, ELMOD1, AMOTL1, HSPA12A, DNAJC16, CAMK2B, CCDC136, RPL14, NDUFC2, FOXJ3, PPM1L, MRPL42, KMT2B, AURKAIP1, CLYBL, NDUFB8, GABBR2, HUNK, SRSF7, NKX6-2, CHL1, FAT3, BPGM, ABCG4, GPR161, RPLP2, C12orf57, MGP, LHFPL6, ATP5PD, POLR2J, SV2B, SMIM20, PIGX, SEC13, ZNF565, RASSF2, LRRC4, UROS, CHCHD1, RITA1, COX7A2L, RPL24, RAP1B, GNG2, PIK3CB, SPHKAP, ADRA1B, RFESD, KDM5B, RPS7, WDR47, RPL10A, PLCD4, SYNJ2, PHF20, ACOT13, SLC1A1, TXNIP, KCNH7, EIF2S1, LMBRD2, PRTG, MTMR4, LUZP1, PTPRN, RPL9, DBI, RPLP0, FGF10, RPS20, CLDN10, PCDHA5, RAPGEF2, GABRA5, RPL39, ZCCHC2, WDR7, RIMS3, CANX, ARPC2, PPM1H, HCN1, DHPS, POP5, SLC7A8, IQCC, POM121, BTBD8, DCAF6, POLR2K, ACHE, MED21, HSD17B10, FBXO45, DLG3, PGM2L1, SLC17A7, PPP1R12A, MDK, ALDH7A1, CA2, STRN, TPGS1, CLSTN1, SRP9, UQCC2, HAPLN2, BTF3, WIPF3, DAGLA, NDUFA5, SAYSD1, FAIM2, DBX2, GOPC, NRIP1, RBM15, MED14, RGS7BP, ZC3H12B, AVPI1, PPM1E, ELOVL4, VLDLR, SCAF8, LYRM2, ETNPPL, RSBN1L, NDUFB3, NEK6, SYT9, RABGAP1L, MAS1, HSPE1, RPSA, RNH1, SELENBP1, CADM3, SYVN1, FUOM, PLEKHG5, ANXA11, GPR158, NTSR2, UQCR10, EPHB6, GATM, ADK, CHGB, MYL6, EEF2K, MON2, HINT1, POLR1A, CDK17, PDF, AMIGO1, ATP1B1, PLD2, STXBP1, STXBP5L, TYW5, DGKB, PPIA, DNAH9, ITIH3, BAIAP2, UVRAG, ARC, ATF6, RPL8, SULF2, MRPS24, BAG1, MIEF1, MSH6, TMCC1, SV2A, ARAP2, SLC12A5, RPS27L, MTCL3, TMA7, ADARB1, ALK, BAHD1, USE1, EGR3, PLS3, EPHB3, DNAJC19, RPL21, MRPS33, TCERG1, RAP1GDS1, CNKSR2, SLC5A3, GPX1, SOD1, EEF1G, S100A13, ILK, SIDT1, PSMD10, ABCA3, SORCS3, SLC30A7, MPC1, PRIM1, AMPH, CTTN, MAP3K4, COX17, NYAP2, SLC25A34, ECI1, LRPPRC, RPS16, TOMM34, RPL10, SNRNP200, H3-3B, EEF1A1, EPHB2, MYT1L, OXLD1, SLC24A2, ATP5MC3, PLCB1, RCOR1, ACYP2, MIEN1, KCNJ6, ZCCHC24, ACSL4, NME2, IQGAP2, KIDINS220, SEMA3E, ZMAT5, ATP5PF, MRPS28, THRB, VPS8, LINGO1, BET1, PSMA7, BNIP3L, PMEPA1, PARP1, RAVER2, GOT2, DGKE, RPL18, HDDC3, ST8SIA5, PVALB, LMTK3, CACNB1, POM121C, MTX1, LDHB, RPS6KA3, NDUFB9, ST3GAL5, CA8, ICA1, RPS11, HSPH1, CACNB2, HNRNPU, PDCD10, SUPT4H1, RYR2, NDUFV2, FTH1, TMEM42, TPMT, FAM114A1, KCND2, RPS13, SLC35F3, RASGRP2, HEBP1, TIMM8B, RPL7, SH3BP4, HIPK4, SMDT1, PAQR9, GOLGB1, GINS4, NSF, PFKL, SPATA33, SNAP91, ST3GAL4, PLEKHA2, EIF4A2, SHISA7, BCL11B, ABHD2, NDUFA7, SEMA4F, ANKRD63, GNAQ, KIF21A, ATRN, PRDX5, S100A16, NPTX1, MRPL12, EPHA7, ATOX1, CDC40, KAT7, ATP2B1, LAMTOR4, AP3D1, FLYWCH1, DHX9, ATCAY, IMMP1L, SYNE1, NUCLEOLIN, ANAPC13, SUCLG1, RPS29, KLHL15, PTK2B, ST6GALNAC3, BIRC2, HAGH, CDH2, BOK, RNF103, GRIA3, ALDH1A1, RPS28, GLCCI1, PUM1, SEC11C, ERH, RAB3D, SSR4, DCUN1D5, CERS1, MRPL27, SPRN, KCNA1, ELOF1, AGT, MRPS23, TMEM63B, PFDN4, TNFAIP8, ITM2A, PPP2R5E, RPL35A, KCNJ3, TMEM126A, GSTM3, RPS24, AP3B1, NXN, RPL12, SYT11, UBE2J1, CACNA2D3, AREL1, DPY30, GNG11, VPS13A, HECTD2, CCDC177, PCP4, BLVRA, MAP4K3, RGCC, MRPL52, SCAF11, GUK1, NUP153, KCNA2, TMEM208, LSM7, POLDIP2, APLP2, BLTP3B, RND2, GPR17, CPD, MRPL46, NCOR2, IARS1, ZBTB18, NOL7, LAMTOR1, SORT1, VTI1B, RAC3, CYP4F8, GABARAP, LMCD1, OSTC, NPNT, BRD10, ZEB2, COCH, OAZ1, SLITRK5, TSPAN5, TIMM10B, MLC1, WASF1, PACS1, KIAA1549, DTYMK, SLC16A2, MFSD6, ATP6V0A1, SYNJ1, MAN1A1, RPL11, APP, PSPH, GRIN2A, LRRN2, CNBP, PIH1D1, PSMA2, UGCG, PTPRJ, DDX3X, MAP3K13, PPP4R4, NELL2, NACA, DNAJC5, NLGN2, TBCB, KCNQ3, HSPA4, MRPS16, GCC1, C5orf63, PYGO1, C19orf53, TRIM33, AP4S1, SEC61G, SMARCD3, S100B, ATF2, NDRG2, VKORC1L1, TST, MRPL33, MGST3, GPRIN1, ADCY9, SEZ6L, RPL27, HBA1, MTMR12, ADAMTS1, CRIPT, UNC13A, NPC2, MAP3K5, TBC1D25, ZNF519, EGR1, DKK3

Column: 41380_2026_3772_MOESM9_ESM.xlsx-Dataset_S7-Unnamed_2
Genes (237): CLSTN3, CAMK1D, ZCCHC24, CETN3, VTI1B, RPL12, SCN3B, AP3B1, ATP1A1, RPL11, GPR83, PTPRN, APP, TOMM7, RPL19, RPL27A, MID1IP1, TPD52L1, SCUBE1, SPP1, PLEKHB1, RPS25, FABP5, EVC2, NDRG2, RPS3, SLC17A7, SV2B, IARS1, S100A1, SEZ6, PHYHIP, TMX4, CX3CL1, CACNB1, DLG3, POP5, KCNJ3, WSCD2, AMPH, CLSTN1, CRMP1, MEF2D, GABBR2, RPS20, SLC6A17, CYFIP2, RPL30, ACOT13, MRPS23, WIPF3, ATCAY, GNG5, CHGB, DISP2, RPS8, SLC8A2, PPP3CB, MRPL33, SLC1A1, ST8SIA5, RIMS3, SSH3, PHPT1, APLP2, RPS6, RPL5, JAK1, SEZ6L, SCN8A, TST, S100B, TPT1, RPS27A, DVL1, RPS24, NPTXR, CHST15, AIP, MTMR4, RPS19, FTL, EIF3H, PCDHAC2, MTUS1, SAYSD1, RPL37A, ADARB1, RPL23, FAIM2, SRP14, PLXNA2, PUM1, TSC22D4, SIN3A, CIAO1, FAU, HSPA12A, SWI5, SLC25A34, SV2A, RPS12, TMEM63B, ADCY9, FGF1, POLR1D, DNAJC5, ABCG4, SLITRK5, POLR2I, DGCR2, LINGO1, KCNB2, VCP, RPS9, NR3C2, FRY, PCSK2, CHRNB2, NOL7, LRRC4, DPP6, ALKBH7, FAM107A, SERF2, ATG9A, ATP6V0A1, COX16, FBXW9, RPS27L, FYCO1, SCRG1, CADM3, VAMP3, RPL6, PPM1H, MTIF3, SMARCD3, CAMK1G, ZMAT5, KIF1C, MGAT3, RPL24, DTYMK, SVOP, ETS2, SNRNP200, HSPE1, NLGN2, MAP7D2, SORCS3, ATRN, KALRN, NENF, RPL13, MATN2, MRPL51, HIPK4, GPRIN1, EIF5B, DAGLA, RBFOX1, HCN1, RPL18, RPL35, ACVR1B, SLC7A4, TMEM130, FTH1, SLC2A3, NEK1, PCDH1, MIEN1, MSH6, KXD1, RPL15, NACA, ATP2A2, POM121C, ALDH7A1, BANF1, SLC6A7, NTSR2, HPCA, RPS15, EEF2K, PFDN5, ENC1, EEF1G, PIP4K2C, HNRNPU, TESC, AP3D1, WASF1, STXBP1, TNFRSF21, RPSA, CHRAC1, ATP1A3, MPV17, RASGRF1, PHGDH, DKK3, POLR3A, RPS14, SLC7A1, ADAM23, GRIN2A, NME3, ATP9A, KAT7, DOCK3, PTK2B, MYT1L, DNAJC16, TMEM42, RPS11, ELMOD1, AMIGO1, RAB9A, GNS, ATP2B3, YTHDF2, NECAP2, GOT2, RPL36AL, CHRM1, CACNG3, ESD, EPHA5, RPL31, VMP1, POLR2J, RPL14, ABCA3, TBC1D24, SLC12A5

Column: 41380_2026_3772_MOESM9_ESM.xlsx-Dataset_S8-Unnamed_2
Genes (250): SLC7A4, RPS6, ZIC1, LRRC4, LAMTOR3, RPL13A, SLC17A7, DNAJC12, TNFAIP8, ANXA2, SSTR3, KCNC3, KCNH1, PACSIN3, ATP1A3, RPS14, CACNG3, CDH2, ATRAID, PIK3CB, RPL9, SLC2A13, DCAF6, SLC12A7, RYR2, PLXNA4, EEF1G, RND2, GNG5, SELENBP1, FAIM2, PHYHIP, ANXA11, BDNF, NECAP2, RASSF2, N4BP2L2, TBC1D24, MYADM, ALS2, SYN1, DHX33, EIF4A2, TSC22D4, DAGLA, LRRC8B, RTN4R, S100B, UNC13C, ARHGDIG, BRINP1, ELOVL4, ZCCHC24, EGR3, ECI1, FGF1, CBR1, SLC2A3, RPS12, SCN2B, PRKCE, B4GALT6, ACVR1B, GPR83, LMO7, TPD52L1, RPL30, TXNIP, SLC8A2, PUM1, SIDT1, MID1IP1, AMPH, SV2A, DYNLT1, UNC13A, RPS11, NXN, TPMT, KCNV1, BOK, S100A13, CRMP1, DMXL2, CX3CL1, GRM2, CHRNB2, RPS29, PRDX2, MEF2D, SAT1, ACTN1, METRN, SLC7A14, KCNB2, HAPLN2, RASGRP1, ADRA1B, TCERG1, SLC16A2, NRCAM, RAC3, CA2, MAP1B, GPR17, PCSK2, NDRG2, GBP4, TMEM63B, SEMA3E, S100A1, EPHA7, FTL, RPS21, RPS17, CCDC177, RPL3, RPL27A, NT5DC3, PPFIA2, SUPT4H1, UST, CCDC136, PLEKHG1, TBC1D25, CLSTN1, CERS6, CAMK2N1, SPOCK1, RPL39, SSH3, RPL18A, ENC1, GPR158, PTPRN, HSPA12A, RPS16, DCTPP1, SLITRK3, DUSP26, SERPINB6, UBQLN2, NCDN, PRRT2, PPM1H, NPTXR, SLC2A12, POLD4, SMO, ATP1A1, ISLR2, DGKE, KCNQ5, RGS7BP, GRPEL1, FAM107A, CADM3, USP7, RPS9, RREB1, NPTX1, RAPGEF2, PLEKHA2, KIF1C, ROR1, GCSH, LMTK3, ATP2B2, GRIN1, SERP2, RPS3, ATP6V0A1, CLDN5, RPL13, DTYMK, PDP1, LRP11, AMIGO1, CLSTN3, SNAP91, RIN2, RPS13, SLC35F3, STXBP1, DOCK3, RPS18, PNCK, ADAM23, RPS25, CHRM1, MGP, CACNB1, RTN3, PTPRJ, RGCC, CCDC6, MAPRE3, ADARB1, PSMD8, GABBR2, NKX6-2, DNAJC5, ICA1, SDC4, SPRN, RPS27A, CAMK1D, GPRIN1, TST, BEND6, RPL21, CACNA1A, SEMA4F, TCF7L2, TMEM63C, SLC6A17, PLEKHB1, LINGO1, PLXNB2, EPHB6, STON1, ID3, SV2B, CSRNP1, MTUS1, RPL27, KCNH7, L1CAM, ATCAY, KIAA1549, OAZ1, DNM1, FYCO1, ANKRD52, SLC12A5, AMOTL2, SLIT1, NPC2, KCNA1, TMEM130, MAP7D2, CENPB, RPS19, PLD2, CDH9, ABCA3, SERF2, CDK17, PRDM8, APP
